Gene lists read by software from the paper's tables and supplementary files (Rummagene). Names were converted to human gene symbols, whatever the organism studied; row order is not kept.

Genes (12): ANXA2, TSG101, SDCBP, PPIA, CD9, CD63, HSPA8, HSPA1A, ITGB1, PDCD6IP, CD81, FLOT1
Column: v1.xml-Table_1-Gene

Paper: PMC8440450
